Paper: PMC12621164
Gene lists read by software from the paper's tables and supplementary files (Rummagene). Names were converted to human gene symbols, whatever the organism studied; row order is not kept.

Column: FSB2-39-e71165-s001.pdf-0-Genes
Genes (6): CCL2 CYBA GAPDH ICAM1 MMP2 MMP9
